Paper: PMC2719312
Source: Rummagene, which extracts columns of genes from supplementary tables. Genes are given as human symbols even where the study used another organism, and not in the table's order.

Column: zbc16767.nxml--Gene_Annotation
Caption: ChIP analyses from three independent experiments identified 546 HIF-1α-binding regions (length 1**2**)  Anti-HIF-2α chromatin immunoprecipitation (top 25 gene loci)The table gives the chromosomal coordinates of each anti-HIF-2α immunoprecipitated locus meeting criteria of an MA Z-score of >4, a width of >100 bp or >5 probes, and a false discovery rate of <5%, together with the maximum Z-score for anti-HIF-1α and anti-HIF-2α at that gene locus. The presence or absence, and position of any HRE core motif RCGTG within these sequences is given. The table also specifies whether the nearest gene to the immunoprecipitated locus was significantly regulated by exposure of cells to 1% hypoxia or 2 mm DMOG or by transfection of siRNAs directed against HIF-1α, HIF-2α, or both siRNAs in the Affymetrix expression arrays. Note that at a number of loci several sequences were immunoprecipitated that shared proximity to a common transcriptional start site. These loci are listed in order with the most strongly enriched site indicated in bold type and others in normal typeHIF-1ASMTPLS3ZMYND8FAM139ATFDHX35SEC61GHIG2CITED2RAPGEF1CHD1LUPK1BKIAA0195BACE2C1ORF161GPRC5AUBCS100A4FLJ16641ARRDC3CYP27C1DARSPLAC8C9ORF30FLJ39743
Genes (22): ARRDC3 ASMT BACE2 CHD1L CITED2 CYP27C1 DARS1 DHX35 GPRC5A HILPDA PLAC8 PLS3 RAPGEF1 S100A4 SEC61G SETD2 TCAF2 TF TMEM94 UBC UPK1B ZMYND8
